Source: Rummagene, which extracts columns of genes from supplementary tables. Genes are given as human symbols even where the study used another organism, and not in the table's order.

Genes (7): BDNF, CCL2, HMGB1, ICAM1, IL18, MMP9, MPO
Column: fimmu-16-1445938.nxml-Table_2-Plasma_inflammatory_cytokines

Genes (6): BDNF, CCL2, ICAM1, IL18, MMP9, MPO
Column: DataSheet2.xlsx-Supplementary_Table_4-Supplementary_Table_4_Regression_statistics_in_structural_equations_model_on_cytokines

Paper: PMC12353376
